Paper: PMC12339856
Gene lists read by software from the paper's tables and supplementary files (Rummagene). Names were converted to human gene symbols, whatever the organism studied; row order is not kept.

Column: 12672_2025_3316_MOESM1_ESM.docx-2-Unnamed_0
Genes (5): CD79A, CXCL17, FAM3B, LAT, ZAP70
